Paper: PMC8233508
Gene lists read by software from the paper's tables and supplementary files (Rummagene). Names were converted to human gene symbols, whatever the organism studied; row order is not kept.

Column: msab070_supplementary_data.docx-6-Gene
Caption: in 527 samples, and the array data set 474,632 variants in 487 samples (see **supplementary note**)  Click here for additional data file
Genes (13): ASS1, CRYL1, DAGLB, DOCK8, DOK5, GDPD5, ICA1, LAMA3, MKLN1, RBM19, SLC6A5, SMC6, TWIST1
